Source: Rummagene, which extracts columns of genes from supplementary tables. Genes are given as human symbols even where the study used another organism, and not in the table's order.

Genes (325): KPNA2 MND1 PPARGC1A CEP55 WDR62 LAYN SHCBP1 CNIH2 SGO1 PIF1 WBP1L GTSE1 CKS2 TUBA1B RACGAP1 PHF19 IQGAP3 PPME1 PSMD13 SMIM10L2A ZNF367 ERCC6L KLHL9 RAD18 SAE1 CDT1 MFSD12 CCNB1 CEP78 ARMCX2 CENPN PRMT1 POC1A GAPDH CDC25A TIMM50 TYMS HASPIN H6PD FEN1 RAC3 CTTNBP2 KIF11 TROAP DGKZ FANCB TRAIP PRC1 SGO2 BUB1B RAD51 TRIP13 PACS1 LAMA4 DPP9 LOXL2 TUBA1C CIPC TOMM40 ANKRD52 CDC6 PCLAF MAD2L1 SH3BGRL TC2N PLK1 HPR PTTG1 HAPLN1 CSNK1G2 CACHD1 KLF16 AURKA DEPDC1B ACTN4 ATP7A CENPM KIF4B TTK RECQL4 ZBTB7C ZWILCH OXTR HJURP FOCAD ZWINT NEIL3 SYT4 CSE1L SKA3 CCNF PKMYT1 DLGAP5 CDKN3 FAXDC2 NUP62 KRT14 MROH8 BIRC5 MBOAT7 SLC16A3 ORC6 REEP6 CDCA2 ANP32E MCF2L2 CENPI RAD51AP1 PRR7 PTPRR FAF1 MYBL2 GREB1L SAPCD2 CENPF CDC45 BAIAP2L2 EMP3 TOP2A KIF14 SLC7A5 FAM216A B4GALNT1 CAMK2N2 BCL2L12 SLC25A22 TK1 RAD54L CDH2 IL11 RNF126 TNFSF13 REEP4 PAX8 PCDHGA12 FSCN1 AUNIP SPAG5 TBXA2R RUMY4 MGAT5B RUMY2 LRFN4 NCAPG FOXO4 TRIM65 XRCC2 CNN2 LPAR1 CDCA5 COL28A1 SAYSD1 NDRG2 FSTL3 POLQ KIFC1 KIF20A TICRR MASP1 WDR76 CDC20 ACOT7 AP5M1 EPB41L4A THBS3 ATL1 HACD4 DNAJC9 TCF19 THOP1 ORC1 MICALL2 S100A2 DHX34 EZH2 AURKB RHEBL1 ASF1B EME1 SELENBP1 ESCO2 TMBIM4 TMT1A ULBP2 FAM8A1 ITM2B MKI67 FANCD2 RAB26 DCAF11 ADAMTSL5 ECT2 EXO1 NEK2 UBE2C CCNE2 FAM111B DONSON UCK2 ARHGAP11A GMPS NRG1 JPT1 GINS1 SLC7A8 PA2G4 TPX2 STIL CENPA LIG1 CHAF1B DEPDC1 HMGB2 CCNA2 SLC1A5 CDC25C HLF RIN1 POLD1 BORCS7 NDC80 KRT80 NADK2 RUVBL2 TONSL DDIAS TCF3 NCLN CDK1 CDCA8 SNRPA1 NPTX1 KLLN ANKHD1-EIF4EBP3 MRGBP UHRF1 NUSAP1 PPP6R1 BUB1 NCAPH CHEK1 GEMIN7 GINS2 ARHGEF26 SPIRE1 LMNB2 MYB FZR1 KIF2C BRCA1 HBP1 ACACB MTFR2 E2F1 CPNE7 MYBL1 DENND4C LYRM9 DKK1 ANLN RRAD SNRPF DLG2 MAST2 ADH1B E2F8 ANKRD34B SKA1 ABLIM1 MELK KIF4A GINS4 NSD2 ADHFE1 SPC25 ST6GALNAC5 FOXM1 PKP3 CDCA3 UBE2T PEX2 KCTD18 ARHGAP44 PBX4 MCM2 UBE2S CENPK PSRC1 BDH2 COLGALT1 CKAP2L AURKC TACC3 KIF18B TMEM86B CHAF1A NUDT7 PIMREG QPCTL FANCI CYSLTR2 NUF2 TEDC2 MCM10 ESPL1 TMEM171 KIF23 THTPA CIT HROB CCNB2 NME1 PBK PAQR4 CIP2A DTL BLM SLC1A3 H2AX KIF15 TRAF2 ANXA2 AXL OXCT2 ASPRV1
Column: DataSheet_1.xlsx-Ordered_Gene_List-Gene; DataSheet_3.xlsx-DEGs_High_vs_Low_Survivors-Gene
Caption: group whilst 274 were significantly more expressed in the “Low Survivors” group, listed in **Supplementary File 1**  Excel file of DEGs and DAVID analysis  Click here for additional data file

Genes (167): CHAF1A DEPDC1B DGKZ ITM2B GINS4 LOXL2 DLGAP5 CENPF CDC20 MCM2 PA2G4 KIF15 SKA3 PAX8 BLM NDRG2 TBXA2R ECT2 DPP9 FOXM1 XRCC2 FZR1 GAPDH CCNA2 GINS1 RAC3 PRC1 SKA1 NEK2 KPNA2 ADH1B BIRC5 TUBA1B TCF3 RUVBL2 CKS2 NSD2 DNAJC9 CDKN3 NCLN CCNB1 SLC1A3 ANLN CDC6 DKK1 FOCAD TRAIP TNFSF13 DTL DCAF11 LMNB2 UHRF1 FSCN1 MND1 MYB CCNB2 EMP3 FAF1 LPAR1 NUSAP1 UBE2C SPAG5 GMPS NME1 TCF19 GINS2 MAD2L1 CYSLTR2 CDC25C TOP2A FAM111B ACTN4 MKI67 FANCI CDC45 NCAPG HAPLN1 PLK1 CDCA3 HJURP LAYN RAD54L KIF4A POC1A TROAP CSE1L SELENBP1 ULBP2 CDH2 CDC25A KIF11 KIF18B LAMA4 H2AX MYBL1 PTTG1 NEIL3 FEN1 KLLN KIF14 QPCTL KRT14 CDK1 NCAPH MASP1 PBX4 NDC80 ERCC6L E2F1 ADAMTSL5 MYBL2 BUB1B FANCD2 BUB1 NUP62 HPR SLC7A5 AURKB TK1 AURKA UBE2T CCNE2 PBK ANXA2 PPARGC1A H6PD BRCA1 ATP7A TACC3 PCLAF KIFC1 ATL1 RAD51 MRGBP TTK SHCBP1 TIMM50 KRT80 CHEK1 TRIM65 NRG1 TUBA1C OXTR TICRR EXO1 CEP55 KIF20A TYMS HMGB2 PKP3 RUMY4 AXL ZBTB7C KIF2C IL11 EZH2 POLD1 SGO1 REEP4 TRAF2 TPX2 WDR62 POLQ FSTL3 RHEBL1 SLC1A5 PRMT1
Column: DataSheet_3.xlsx-GeneCards_List_II-Unnamed_7
Caption: it was less so than the other variables explained previously. An extended analysis ( **Supplementary File 3**)  Excel file of microbiome abundance analysis based on patient subdivision by malignancy  Click here for additional data file

Genes (185): TC2N KPNA2 SLC7A5 DLG2 ARHGEF26 BUB1 GMPS DPP9 NDRG2 ATL1 PEX2 EME1 TYMS UBE2T MBOAT7 PAX8 TRIM65 NADK2 CDK1 CDC20 BDH2 DCAF11 E2F1 RAD51 FOXM1 LMNB2 ATP7A CDC45 BIRC5 NPTX1 ARHGAP44 KIF20A CCNB1 CEP55 COLGALT1 MCM10 ASPRV1 KIF14 SLC25A22 NSD2 ITM2B PKP3 UHRF1 ERCC6L EXO1 MICALL2 ANLN RECQL4 SAPCD2 FSTL3 SH3BGRL CDC25A FZR1 BCL2L12 HAPLN1 ECT2 NME1 DNAJC9 PBX4 MAD2L1 TIMM50 TRAF2 MKI67 AURKA TMBIM4 TOP2A IL11 BRCA1 WDR76 CDH2 TMEM171 TUBA1B TEDC2 ARHGAP11A FAM111B SKA1 ADH1B HPR LOXL2 NUP62 FOCAD CYSLTR2 TPX2 RUMY4 CCNA2 FANCI PBK ABLIM1 FAF1 SLC1A5 TMT1A PSMD13 MASP1 TK1 ORC6 SLC1A3 PA2G4 KIF11 CENPF PHF19 JPT1 WDR62 PPARGC1A ACACB DDIAS CDC6 ANXA2 NEK2 EZH2 FEN1 MCM2 KLF16 NCLN FOXO4 DLGAP5 CDKN3 H2AX MYBL2 TCF3 ANP32E ANKRD52 CDCA8 S100A2 XRCC2 STIL TROAP PLK1 CHEK1 KRT14 CCNE2 FSCN1 PSRC1 NCAPG IQGAP3 GINS1 AXL MYB TNFSF13 POLD1 E2F8 PPP6R1 OXTR PTTG1 SAE1 SELENBP1 LAYN TBXA2R TRAIP GINS2 TICRR KIF2C PRMT1 TCF19 QPCTL CDC25C LPAR1 TACC3 RNF126 NRG1 UBE2C DKK1 CSE1L TONSL LIG1 HMGB2 H6PD TOMM40 NUDT7 SLC7A8 GAPDH KLHL9 LYRM9 RUVBL2 DGKZ MELK BLM ACTN4 AURKB LAMA4 THBS3 FANCD2 HBP1 CIP2A KRT80 KIF15
Column: DataSheet_3.xlsx-GeneCards_List_Inflammation-Unnamed_7

Paper: PMC10043377
